Paper: PMC12023386
Gene lists read by software from the paper's tables and supplementary files (Rummagene). Names were converted to human gene symbols, whatever the organism studied; row order is not kept.

Column: 13024_2025_820_MOESM1_ESM.xlsx-S9-gene_name
Genes (129): ACTN1, NOP58, TSC22D3, DCUN1D2, PRPF38A, GRIPAP1, GLMN, DDB2, TP53BP2, ILKAP, FAM153A, LIMCH1, SPIDR, DLX5, CISD2, DGUOK, SEC22C, CXXC1, MRPS18C, DDRGK1, MTF2, XBP1, RARS1, ZUP1, PRR29, ATG13, ESYT2, FSTL3, SHE, RGR, SAP30L, ACKR1, TFE3, HSF1, THTPA, ADAMTS9, XPC, IL17RC, ERP29, STX16, POLR1A, SPIN2B, NSMCE4A, BCO2, CREBZF, SLC45A4, PARP2, PREX1, PROSER1, POLE, MROH8, PANK1, CCDC102B, JMJD6, IFIT3, SLF2, SLC39A4, CTNNA1, BIN3, PICK1, RPGR, SCMH1, TRIM35, NUP214, GTF3A, DNAAF2, WTAP, GABPB1, DPP4, SLC25A40, PPP1R13L, FCHSD2, TNC, DYNC1I2, AGPAT3, SUPT5H, STIM2, DIDO1, GPBP1, PHTF1, C12orf76, OPCML, RFESD, ADAMTS4, CAPN2, CAMK2D, SLC44A3, EXOC7, PI4KB, ZNF540, PWWP3A, CDC42SE1, GSAP, MGLL, SCLY, SLC52A3, SPHKAP, SLC35H1, BOLA3, ZNF37A, APEX1, KIAA0825, MXD3, MAGI2, TMEM131, NLE1, TRMT10C, RGS19, ZNF621, TRMU, KNSTRN, FBRSL1, G3BP2, TAPBPL, DENND3, ZNF445, MRTFB, PDCD5, RBM5, ARHGEF7, SUGP2, FAM169A, FLYWCH1, POLDIP3, SHANK3, SFTPC, TUBA1C, HMGCL, TRO

Column: 13024_2025_820_MOESM1_ESM.xlsx-S10-gene_name
Genes (1271): GMFB, ANKDD1A, NUCB2, USP10, HNRNPA2B1, ARHGAP39, FBXW11, ATP1B3, GPC1, CLASP2, MBD1, RBM42, LSAMP, DCTN2, GMPR2, IL16, DELE1, PLEKHA5, DCTN3, PFN2, PRDM2, PER3, LGI1, CERS1, VCF1, POLB, SHANK3, RABGGTB, DNAJC13, ODF2L, MAPK10, GTPBP10, ACBD5, DAAM2, DPH7, MAGI2, CTTN, CCSER2, RARS2, TMEM165, TRIM46, TOM1L2, BCAS3, CEP89, YWHAE, SLC71A2, CCDC88B, TP53BP2, NEO1, KCNAB3, DDX19B, ZNG1E, TRAF3IP2, VAMP1, AKAP12, GPBP1L1, CADPS2, CPVL, NEK6, BAZ2B, SRSF10, C4orf33, PDZD11, METTL26, UBR4, ZNF536, BOLA3, ARMC8, SLC9B2, LHPP, BEND7, HNRNPH1, CHKA, ZFYVE16, PALLD, B3GAT1, ABI2, SLC25A27, OFD1, VMP1, GOLGA3, KYAT3, GFRA3, NPIPA9, PPFIA1, BRD8, SENP7, OGFOD2, FASN, KCTD17, PORCN, WDFY3, LARP7, NREP, PDE6B, SEMA4F, MATCAP1, TOGARAM1, FAHD2A, GTF2I, MAPKAP1, ZC3H14, PLS3, ECHDC2, STK36, TBC1D10B, ACD, LUC7L, SLC66A1, RYR2, ARFGAP2, HDAC8, NDUFA5, PREPL, UBR5, LRRC27, CTNNA1, ADD1, FBXL4, NMNAT3, PFKFB3, RNF38, ERC1, RTN4, ESCO1, CHPT1, AP1G2, OCIAD1, ZNF644, MYO18A, HMGXB3, TERF2, TNS3, CHD1L, RWDD2B, AQP7, REPS1, TMEM184B, BBX, HINFP, ZIC1, AFDN, CCNC, ACAP3, CEP57, GAS7, UBAP2L, AIFM3, ZFAND6, UAP1, WDR13, PTPRF, GRK4, RUVBL2, KCP, SNAP91, GNAS, DMD, BIVM, C1orf52, ADAM22, MTMR1, KIDINS220, NAA10, EED, LIMK2, ASPDH, SMARCE1, NBEAL2, ASAP1, ZNF519, DDR1, SLC25A25, RPL7L1, JKAMP, TPM3, RASGRP2, FAXDC2, PRPF40A, ABCC8, GRB10, SLCO1A2, FAM156A, LPIN1, RBM23, RPS6KB2, SNRPA1, MTMR3, FNBP1, PAX6, ATP2B3, RIMS1, DRAM2, POLG, VPS26C, MROH1, PRMT2, PPIL3, PCID2, SFPQ, PITRM1, CENPX, PRPSAP2, NR2C1, DGKE, RNF144A, MTO1, TMEM161B, PTPN5, CACNB4, SF1, CAMTA1, SLC4A4, PDLIM2, UNC13A, EGLN1, OSBPL9, ATP8B2, FAIM, ABCA3, PITPNC1, MINAR1, ZDHHC11B, CELSR2, BRSK2, GARNL3, CSNK1D, ADGRL3, GTF2H1, NDEL1, SGK1, PPOX, ST3GAL6, GTPBP6, SLC35A1, CMC2, TMEM131, PAN2, MTRR, SUGP1, TARS2, ZNG1C, ABHD12, PCDH1, PPP1R16B, FAHD2B, N4BP1, C6orf89, HFM1, ARHGEF10L, SQSTM1, MYO5A, FOXRED1, PREB, HSD11B1L, GGA1, RIMS2, EIF2D, RIPK1, TAF11, HYAL2, EXOC3, CFAP298-TCP10L, RNF149, NDUFAF5, TMEM260, PHF21A, VEGFA, PRKCE, PLEKHA3, KNDC1, DLST, CALN1, SORBS1, GMPPA, KSR1, ORC3, IFRD1, PDCD5, LAMB1, TARBP1, TTC8, ZCCHC8, DTNA, EEF1AKMT4-ECE2, WRAP73, COA1, CCNL1, AUTS2, ERCC3, VPS13D, EMC9, LMO3, RBM10, ECE2, KIAA1755, CARD19, TRIP12, APIP, CARF, GCFC2, TNIK, CTNND2, EDEM2, FAM135A, RPS6KC1, GOLGB1, ZNF418, CAST, YIPF1, LDLRAP1, DPY30, SPIRE1, RCC1, HMGCL, ZNF273, KIAA1191, DIS3, TPM4, TRIM9, SLC12A2, OXR1, MINK1, KATNB1, PAFAH1B1, MTX2, PPFIA2, NT5DC2, SGSM2, PDPR, ARMCX5, ZFAND4, CBLB, ZNF415, ROBO1, TRAK2, PPP4R1, COL27A1, ENDOV, SECISBP2, PICALM, FUZ, DDX17, MAP3K9, PARG, MADD, GPR107, FXR1, ZNF827, GRIN1, LIMCH1, BCAS2, EWSR1, TMEM129, SGCE, HBP1, NPRL3, AUH, NPIPA8, SCP2, NEK9, ANXA6, ACTN1, MAP7, DCUN1D2, ABAT, MAPT, RBM5, POU6F1, TTLL7, PTPRN, RTCA, LRRFIP1, LENG8, ANKHD1, PAM, FLT1, IQSEC1, EFNA5, NOP14, MAP3K10, LRP12, ROGDI, SPATS2L, HIRA, LIMS2, PDE4DIP, BDH1, ABCB6, LRCH1, CEP95, GOPC, FBLN2, TLE4, GAK, CSGALNACT1, CLEC16A, POGK, NEK11, NSFL1C, METTL5, GRIA2, SMPD1, CALM2, RAD9A, RNASET2, MICU2, CHURC1, SMPDL3A, PHTF1, ENAH, D2HGDH, CRTC1, ZNF568, RAI1, UNC13D, IFT38, FAM13B, CNNM3, NAPA, HEATR3, DNM1L, GYG1, RBCK1, TTC39B, NUMBL, CRAT, MGST1, PCSK7, TBC1D1, U2AF1L4, ARPP21, SYTL1, GPATCH8, FMNL2, HEXD, HSPH1, ICA1L, MFGE8, NR2C2, CELF1, PYGB, SPACA6, NAP1L4, NAAA, SLC60A1, PACRGL, CPEB4, NAA16, DCAF6, EEF1AKMT1, SCYL2, SEMA6A, PHKB, TRPC1, PLPP4, HAP1, CNPPD1, CHST8, SGIP1, MAN2C1, MORF4L2, TUT4, PRRX1, CGREF1, ING5, APP, BPTF, NDUFAF6, CLASP1, CCDC85A, KRABD4, SLC25A26, MYH9, CALD1, MFSD1, GTF3A, DDX49, MAPK8IP3, LMAN2L, USP28, ITGB1BP1, ZDHHC17, OSBPL6, ATE1, ACSL6, ATF2, EPB41L1, DENND1A, DST, NFASC, EI24, CORO6, MTRFR, MOBP, ABCD4, RIMKLB, DCTN1, SLC22A15, RNF8, CYTH3, WASHC4, TBCE, MFF, ARHGAP44, CEP43, CAMKK1, UBE2J2, ATPAF1, TBC1D13, OPCML, PPP1R12A, ATXN7L1, COLQ, MBTD1, RPN2, ARRB2, TRIM7, ACSL3, TNRC18, BIVM-ERCC5, PRCD, TMEM62, TRPM3, NRCAM, PTPN4, PNPLA8, KIF1A, OGA, HARS2, WDR5, KLHDC10, ANXA11, PCDHGC3, HNRNPM, SYT17, FPGT-TNNI3K, ST18, KIF21A, ANGEL2, EPN2, FAM221A, MGLL, MT1A, SPTAN1, NBPF12, RAP1GAP, CNKSR2, FAM131A, IFT172, SELENOO, DEDD2, GGA3, STK24, DLG4, ARHGAP23, CIC, PPP3CA, TIAM1, TCF25, PALM2AKAP2, KDM5D, TPD52, ERGIC3, TCEAL7, ZNF655, JTB, LRRFIP2, IFITM2, KHK, APMAP, HNRNPD, CROCC, STOX1, RPRD2, GPCPD1, ELMOD3, ZNF37A, SRGAP3, ZNF680, SRGAP2B, CLK4, RUNX1T1, MARCHF8, CSNK1G3, PPP6C, AVL9, TIA1, NRXN1, FPGS, CARS2, USP8, CACNA1B, ANK3, CEP295, DCTN4, SEC14L1, QTRT1, SCN8A, USP12, SH3D19, ANKRD9, RIC3, MINDY3, MORN1, TTC7B, SMS, ADARB1, SMN2, KALRN, SLC39A12, USP16, CPNE1, DDX19A, TBC1D24, CDC16, TLE2, PROSER1, B9D1, N4BP2L2, ZBTB38, PPP4R4, CC2D1A, CHORDC1, TRIT1, CREBZF, TUBB6, NSUN2, RANBP10, SIRT2, PHLDB1, COX15, STK32C, NDUFC1, RAPGEF6, BIRC6, ARHGAP17, MCCC1, RAPGEF1, ZNF554, NCBP1, CDK20, METTL22, ATP2B4, TUSC2, MBP, HECTD2, RHBG, ING3, APAF1, AP3S1, GOLGA1, MBNL2, PRRC2A, LDLRAD4, ANKS6, WNK1, NUP42, VPS35L, LRRC37A, ARPC4-TTLL3, THUMPD3, SRSF9, AGRN, CEP63, ATP7B, MCF2L, ASB3, ZNF875, HDAC10, TACC1, MFHAS1, STAU2, DNAAF2, AP5Z1, CTNNAL1, CEP131, MLX, SORBS2, OGT, RAB11FIP3, SRSF7, STX16, NARF, CFAP276, RAB18, PLXNA2, NFATC3, MTMR14, MRPS18C, GNAO1, ATOSA, UNC13B, ZFAND5, CLTA, ARMCX5-GPRASP2, PKP4, DLG3, RAB40B, G3BP2, SEC16A, SPATA20, DYRK4, TBC1D15, MPRIP, CCDC57, DLG1, PRKAR2A, IFFO1, NSD2, CADM1, TCF12, MTSS1, ANKRD18B, NEK1, CDK11B, CHSY1, ZBTB18, USP33, ANK2, ALDH3A2, ATP9B, ARFGAP1, FANCL, LPCAT4, DOCK9, LCMT1, PNISR, ATP13A2, BBS5, LAMTOR5, ZNF585A, TNRC6A, HEATR5B, LGALS8, UBE2A, DCPH1, C22orf39, MRPS11, HNRNPH3, YTHDF3, ABCA5, PTPRD, SLC36A4, ATL2, COL16A1, OCRL, EHBP1, MICAL3, YEATS2, CENPT, DDX42, RTTN, FBXO25, TMEM116, YLPM1, ZNF532, ARHGEF11, RASA1, GOLGA4, TTLL4, LEF1, INPP4A, ATP11B, MPPE1, MAP3K7, TAF1C, TACC2, FLNB, ELAVL4, NCOA6, PLXNB2, CWF19L1, ANKRD10, RWDD3, CEP78, PAN3, EIF4G1, PTK2, OSGEP, MYO5C, ARHGEF7, SEZ6L, IGSF9B, SSBP4, NPHP4, ZIM2, NPIPA1, MICAL2, SYNE1, TWF1, NRXN2, MRPL33, EHMT2, C9orf72, TAF1, NBPF20, CPEB3, SEMA4D, SBF2, ABLIM1, ZBTB35, SFSWAP, NSMCE2, SNRK, RBFOX2, VPS36, STRADA, AGTRAP, SVOP, SMARCA1, ALKBH1, PLEC, SLC38A5, USP34, MYEF2, TRMT61B, PNKD, MRPL22, NOP58, UCKL1, PIK3CB, METTL16, PI4KB, KCND3, NFIB, SRC, BAG6, SYNPR, TASOR, NCOA5, DNM2, RBM39, KLC1, GPBP1, SPECC1, MYO6, CAMK2D, PITPNM2, OSTC, TMEM120A, KLHL36, PUS1, TMEM69, HERC4, MTCL1, SIDT2, THTPA, USP45, NPIPA7, DOCK3, SLC66A3, SAP30BP, MYO9B, GABPB1, NIN, ZNF585B, PPP6R3, SLC25A41, TMEM126A, CAPN7, ANAPC2, TPCN2, TERF1, DNAJB2, DAAM1, INPP1, SIRT7, WSCD2, PPIP5K2, BEGAIN, PKD1, MLH1, CCT6A, KCNIP2, POLD2, BLOC1S6, CCDC92, ABLIM2, AP1B1, TRIM8, OGG1, FAM131B, TARS3, R3HDM2, FAT1, HNRNPLL, TRIQK, ISCU, WASHC2C, ZNF326, TRIB2, FCHSD2, LSM14B, ELP1, RGPD8, ZNF266, ZNF821, SART3, MECP2, EXOSC10, SLCO4A1, TUBA1C, PRPF3, NCOR2, MYCBP2, CERS5, TSPOAP1, ZNF841, GTF2H3, NAA38, TANGO2, EVA1C, TAPT1, MAN2B1, TRAPPC11, DZIP1, ZNF160, ST6GALNAC4, COL13A1, ACADM, NVL, ECPAS, S100A16, NETO1, FAAH, MON2, CYRIB, SPOP, BAIAP2, ARHGAP21, FCSK, GBA2, PHF2, SSH1, GPATCH2, CREM, POMT1, NMD3, MYADM, ANKRD36, POLDIP3, RAB9A, ACSS2, RNF212, CAMSAP2, PKIB, REV1, EML3, SENP5, MMP24, GFM2, TNS1, MAGI3, DNAJB14, NRG2, KIF3A, ZIC4, ATPSCKMT, TNPO2, ACOT9, TPM2, LRP8, ASPSCR1, ZMYND11, SMIM29, GBF1, MBTPS1, ESYT2, EPB41, MAP4K4, NSMAF, NTM, RPGR, BRCC3, SIK3, DOCK7, MAST1, ACTR2, SRSF3, DGUOK, TMEM14B, C6orf62, CEP164, RPL36, BCL9L, ZNF253, CAPN3, GPHN, TCAF1, AFMID, BNIP2, CTNND1, FN1, CAPZA2, FGFR2, PLCH2, DEPDC5, NFIC, KLHL3, CDS1, SEC61A2, PRKACB, FLAD1, IQSEC2, CNR1, TNFRSF6B, EP400, VOPP1, RBL2, WDSUB1, LRSAM1, RFC1, BMPER, TCERG1, PABPC4, ORC4, MUTYH, EXOC1, FAM114A2, GLE1, CEP170, APLP2, POFUT2, KMT2C, TIMM9, RAF1, TPD52L1, SETD3, FRRS1L, JMJD1C, ITGAE, SERP2, PTS, MICALL2, CDC42BPA, MAX, DMXL2, PPP3CC, ST6GALNAC6, MICU1, INTS10, SRRM3, CCDC66, IFT122, NSL1, PTPRU, SMAP1, PARP2, BID, GRAMD1A, SEMA6C, PDHA1, TOP3B, KIF19, EXOC7, MPHOSPH8, PLEKHA6, ANGPT1, SLC23A2, AKAP17A, ASNS, EPSTI1, SLTM, ZNF783, CERT1, TNS2, NUMA1, NPTN, EIF2B5, ANAPC5, PRR14, HSD17B14, TRIO, ADCYAP1R1, PRKRIP1, XPNPEP1, RPS9, TRPC4AP, CLIP1, RCOR3, ZNG1F, ARHGEF1, DTNBP1, MAPK3, CLDND1, TMEM59, TSG101, FGFR1, PLEKHA1, RUFY2, OGDHL, RNF146, PTEN, KCNQ2, MBNL1, MCRS1, ZDHHC20, CRAMP1, SEPTIN11, CCNT2, TRAPPC8, CHL1, COL18A1, RAP1GAP2, ZCCHC2, PDPN, SHMT2, CRHR1, PARL, MKNK1, FRMPD3, NT5C2, PPP4C, RUFY3, BLTP1, FEZ2, TCTN1, EPB41L2, SEC22C, SRGAP2, ATP9A, GARS1, ACSL4, SGMS1, EIF4E2, RNF167, ITSN1, THUMPD2, MACF1, AHCYL1, MAGI1, ZNF263, ASCC1, SCAF4, ANKHD1-EIF4EBP3, NPIPB3, SLMAP, FAM13A, SNX25, KAT2A, KLHL24, CCDC93, ZNG1A, CAPRIN2, RIDA, NDUFS2, ATG16L1, SSH3, ANKRD13D, PAAF1, RPS6KL1, RBM26, KATNBL1, AKAP8L, ASAH1, CDK11A, HIF3A, PLXNB1, SKP2, AHI1, USP54, TXNDC11, N4BP2L1, CCP110, CRELD1, KANSL3, DOP1B, DDB2, TPM1, CREBBP, VEZT, TPRA1, MPP3, MAPK8IP1, PDE3B, PAPOLA, CPNE9, ARHGAP4, TMEM126B, ZNF227, PRRC2C, ZNF776, GRIA1, PUM2, EGFL7, CEP290, GOLGA8B, GRIA3, NPDC1, TPD52L2, LRRC37B, PCBP3, BCL6, CNBP, DOCK10, PRUNE2, MACROH2A1, MTCL2, TTLL5, SFXN3, CHD2, YTHDC1, RPS6KA4, BEST1, NOL8, GPM6B, LMF1, PSPC1, PWWP3A, PRPF18, DOCK4, GOSR1, MDGA1, ORC5, SFTPC, OBSL1, FERMT2, MPG, DESI2, ACIN1, SETD5, TRNAU1AP, LGI4, DIP2A, APBB3, PHC2, NADK, ALG5, PHKA2, ATXN2, RIT1, HMGN3, DCAF8, TNNI3K, AKAP8, SEPTIN2, PEX3, RETREG3, PINX1, MEGF11, ACHE, PTPRM, GRIN2C, NF1, ASPH, GRIK1, RBM6, EFCAB14, SEC31A, OTUD3, DCUN1D4, ADORA1, VAMP3, AZIN1, SPEF1, NOLC1, DYNC2I1, PCCA, PLCB4, SRCIN1, KIAA0408, PRKAA1, BIN1, FMN2, ZNF28, RALGPS1, STARD10, ELMO2, ITPRID2, RSRC2

Column: 13024_2025_820_MOESM1_ESM.xlsx-S11-gene_name
Genes (309): ONECUT1, IGLON5, SEMA4D, GNB1L, GREB1, SEPTIN11, PXDN, ADARB1, EIF4G3, TTC12, COXFA4L2, LRFN1, SANBR, PACRGL, CELSR3, G2E3, ZNF521, PDE2A, USP10, GRIP2, ADCY8, UVRAG, RNASET2, POU2F2, INTS8, EPB41L1, SEMA6D, MAST1, CDO1, PRUNE2, STKLD1, SYN3, STK38, CPLANE1, CYFIP2, WDR35, CDON, ITGA3, FH, ZNF583, ZGPAT, USP25, LRATD1, SDAD1, DBF4B, AGRN, DTX1, ZNF423, PHTF2, IQCE, MGAT1, NYNRIN, ELAPOR1, EML6, METTL8, CRLS1, DIP2A, CNOT6, IMMT, CEP290, ZNF462, MTRR, FOXK1, CBLN2, DLGAP1, SIRAL2, IQCB1, CHID1, IL7, MAPKAPK5, KCNQ2, KALRN, PTPRD, ISL2, RBMS3, FAM81A, ACTR1A, UNC13B, PRELID3A, PREX1, APLP2, EPB41L4A, LRP8, C2CD5, FKBP1B, FKBP15, ACTL6B, DLGAP4, MNAT1, RBPMS, TTYH2, CADPS, PLEKHA1, RNFT2, ZNF141, ITGA7, PCBP3, WASL, MADD, TMEM169, SYNE1, CBARP, LIPE, EP400, CASZ1, NSD3, CNPY4, NSMCE4A, RFLNA, KDM1B, DNM1, LMO7, IGSF21, ICA1, MBNL2, ERC2, PTPRT, KIF26B, ETV5, ARHGEF11, SLC5A7, DNAJC12, DRC5, PHF2, LIN28B, ZNF529, ADCY7, NCAM1, SHQ1, KIF3A, XPO4, MAP6D1, TFAP2E, BCL2L13, DNAAF9, LRRC37B, PFKP, ANKRD36C, RANBP17, FBN3, NPHP4, PHF12, FAM193A, ARHGAP32, ATG4B, CDH4, FAM114A2, ATP8A2, TMEM63C, ESRRA, PAOX, KNDC1, MED13L, ZNF527, HDAC6, CSGALNACT1, ATP6V1B2, NPLOC4, RAPGEF4, CELF5, RAP1GAP, TCAIM, SLC24A3, STXBP5L, BCKDHB, MTSS2, CCDC57, VWA8, ADCY1, CYP2C8, RAI2, LIN52, SLC26A11, HDGFL2, STMN2, NECAB2, GPS2, TRIM16, MYO9B, PLEKHA5, ACYP1, ELAVL3, SH3KBP1, PDE9A, UBE3D, SPEG, SYT7, USP24, NFIX, RHOBTB3, DLGAP3, USP13, CNGA3, GOLGA7B, L3MBTL1, SCRT1, PCNX3, BLACAT1, SPPL2B, TMEM175, ZNF292, CACNA1E, SIPA1L3, CORO7-PAM16, GRAMD1A, UNC13A, KCNIP2, SLC1A6, CACNA1C, PTPRN2, MACF1, TSPOAP1, CNOT1, LINGO1, UBASH3B, NKD1, FRMD4B, RAB40B, RGPD4, PRR14, POLDIP3, ZNF138, KIF17, CFAP276, HYOU1, TSPAN18, UQCRC2, RAPGEF6, RETREG1, MYO18A, SETD5, ABCF2, TBCD, ARAF, SFI1, AKT3, PRKG2, ATF7IP2, KIF21A, PTPRZ1, RSF1, FEZ1, RIN2, MARK3, RALYL, CORO7, ZDHHC1, SPRY3, RALGAPA2, NTRK3, ADGRB1, AARS1, TBL1X, NUP210, AGAP5, KIAA0753, TMEM117, HP1BP3, INSR, ZFAT, VWCE, SHISA9, SCN1A, SEMA3D, RASA4B, GALNT8, CAMK2B, DAPK1, NUP188, ADGRL1, STXBP1, CERS4, IFT122, AK3, CTTNBP2, TGFB3, ANK3, CDK7, PKD1, KCNIP1, ZNF382, ADARB2, ETS2, NADSYN1, DENND2B, CAMTA1, EHBP1, NPEPL1, NEK7, PPP6R3, KMT2C, TRAPPC12, ISLR2, PPP1R16A, UNC79, EVL, CEP131, GTPBP6, RNF115, GPSM2, TRRAP, PSD, SCFD2, PEDS1, MYO1C, USP36, ARMH1, CCNJ, HIPK1

Column: 13024_2025_820_MOESM1_ESM.xlsx-S12-gene_name; 13024_2025_820_MOESM1_ESM.xlsx-S12-hgnc_id
Genes (234): RAB5C, CCNC, ABCA10, TMEM161B, PRDX2, YWHAE, SLF1, ORMDL1, NOS3, TUBE1, SEMA6C, ABCA5, PRPF39, POGLUT2, SLC14A1, ADCY8, FNDC9, SYT14, PRP4K, APOL1, TUBB3, PCDHA2, ZNF654, PHTF1, MOSMO, RAC1, ERLIN2, PKM, USP5, ELP1, CDC6, LSM8, BLVRA, TUBB, BIVM, TICAM2, ACTB, POGZ, EPG5, MRPS5, ETFB, RPS6KA5, ATM, SCN3A, CLK2, AARS1, GABARAP, REV1, PDE3B, SRM, PCNA, PNISR, MRPL24, HEG1, GRIA2, ZNF853, CADM4, CEP97, KLHL34, CALCOCO1, WRN, LHFPL3, PGBD1, CCDC82, SGCD, TCEAL4, DLK2, LUC7L3, HOOK1, ZNF248, RAB15, MRE11, SEC31B, CAPNS1, KMT5B, MKNK1, LDHB, GRB10, SNX16, POLR3F, FEZ1, ANGPTL7, RHOA, YPEL1, RGS5, ELP2, CUL4A, MAP4K3, ACO2, NES, ZNF91, THYN1, PKN2, PCDHGC3, CACNG8, PLXNA4, ZNF234, SDHB, SLC25A5, TTC21B, TRIOBP, WDR36, APP, KIF1A, SLC25A6, ACTG1, GABRQ, TMTC3, MRPS18B, ABCC5, HYAL2, MDGA1, TBC1D5, CCDC77, ZNF536, WARS1, CHD1, SEMA5A, PEPD, ORC2, ZNF382, RAD18, IKBKB, SRSF6, ARL17A, WSB2, AKAP9, ZNF547, PAXBP1, LGALS1, AIF1L, PAN3, PMVK, ANKZF1, KIAA0586, TXLNG, C2CD5, CSPP1, TCEAL2, ZNF655, RICTOR, RBM48, GPR137C, TMC2, RBL2, ZNF185, ERO1B, SUN1, NARF, ZNF483, INTS6L, ZNF283, PEBP1, CNDP2, RUBCN, NDUFAF7, ZNF423, LAMP5, PHLDA1, NAPEPLD, ANKRD49, TUT4, MBTD1, LAMTOR1, RIPPLY2, HELLS, OFD1, DDAH2, FBXO5, TOR2A, MYT1, PLAG1, RIPOR3, LITAF, ZC3H14, SASS6, NPEPPS, ZNF566, DNAAF1, RFX1, HIGD1A, CPT1B, MOB3C, WDR19, ANO10, IFI27, ZNF738, NISCH, TGM1, PLCG1, CRIPT, ADAM32, IL32, SLC16A10, TOR1B, SPRY3, SLC12A2, NPIPB7, RPL12, SRP14, FIGNL1, ARID5A, MICOS13, CCND1, ARF3, POLQ, GGA2, MAP4, GLCCI1, LCOR, ZNF431, MAGED2, GAPDH, ING5, CASP12, SND1, NSMCE1, LLGL2, HMGN3, TPCN1, NDUFAF3, TIAL1, TUBA1B, RPP30, SHC3, PTN, UCKL1, BCLAF1, BABAM2, VPS13A, ZMYND12, EED, BEST3, APBB2
